Paper: PMC11414527
Source: Rummagene, which extracts columns of genes from supplementary tables. Genes are given as human symbols even where the study used another organism, and not in the table's order.

Column: Supplementary_Data.pdf-0-27-HC
Genes (20): LOX, ATP8A2, ABHD5, FFAR3, CCL2, DGAT1, ABCB6, CXCL12, TEAD1, CX3CL1, LTA, PNPLA2, GLS, SMARCA2, IRF6, CNR2, HDAC9, LIPE, FABP5, TIMP1

Column: Supplementary_Data.pdf-1-M-CSF
Genes (19): PTGES, P2RY12, MGLL, TLR4, JUP, OLFML3, ROS1, PPARA, SRM, MGAT1, TMEM119, P4HA1, STIM1, STAT6, RIPK3, SARM1, TNF, PDCD10, SIRT4
